Paper: PMC5970946
Source: Rummagene, which extracts columns of genes from supplementary tables. Genes are given as human symbols even where the study used another organism, and not in the table's order.

Column: v1.xml-Table_1-Gene
Genes (20): ALK, BRAF, DDR2, EGFR, ERBB2, ERBB3, FGFR1, HRAS, IGF1R, KRAS, MDM2, MET, NF1, NRAS, PIK3CA, PTEN, RASA1, RET, ROS1, STK11
